Paper: PMC7558751
Gene lists read by software from the paper's tables and supplementary files (Rummagene). Names were converted to human gene symbols, whatever the organism studied; row order is not kept.

Column: 13059_2020_2173_MOESM5_ESM.xlsx-H_M_R_Essentials-Human
Caption: sequences were selected from the library for each of the 793 candidate paralog genes (40**5**)  Additional file 5: Table S4. Control essential and nonessential genes
Genes (50): AARS1, ARCN1, ATP6V1A, BUD31, CCT2, CCT7, CDC16, CKAP5, CPSF3, DDOST, DDX20, DHX15, DHX8, DPAGT1, ECD, EIF2S1, EIF6, ERCC2, GTF2B, IMP3, KIF11, LAS1L, LTO1, LUC7L3, MYC, NELFB, NOL6, NUP133, PHB2, POLR1C, POLR2B, POLR2E, POLR3C, PRPF19, PSMA7, PSMG3, RABGGTB, RCC1, RPA1, RPL8, RPS5, SF3B3, SNRNP25, SPC24, SRSF2, TONSL, TUBGCP2, VCP, WDR3, WDR43

Column: 13059_2020_2173_MOESM5_ESM.xlsx-H_M_R_Nonessentials-Human
Caption: sequences were selected from the library for each of the 793 candidate paralog genes (40**5**)  Additional file 5: Table S4. Control essential and nonessential genes
Genes (50): ADH7, APOBEC1, BMP15, BPIFB6, C8B, CDX4, CLDN17, CLRN1, CST9, CXorf66, DGAT2L6, DSPP, F13B, FGF4, FMR1NB, GABRA1, GFRAL, GLRA2, GPR50, GPX6, GSX2, HTR5A, KCNK10, KLK12, MEP1A, NDST4, OPN5, PDILT, PLA2G2F, PNPLA5, PPP3R2, PRSS37, RAX, RD3, RNF17, RS1, RXFP3, SERPINA7, SERPINB12, SLC13A1, SLC36A3, SPEM1, TBXT, TEX55, TKTL2, TPH2, TRPC7, TSSK1B, UBQLN3, UTS2R

Column: 13059_2020_2173_MOESM2_ESM.xls-Broad-Gene_A
Caption: one member of a paralog pair resulted in increased dependency on the other (Fig. **2**)  Additional file 2: Table S1. Table of computational scores for predicted paralog pairs. (XLS 122 kb)
Genes (627): AAK1, AARS1, ABCB6, ABHD12, ABL1, ABR, ACACA, ACAD9, ACBD7, ACHE, ACO1, ACOT11, ACOX1, ADAMTS12, ADAP1, ADCK1, ADGRA2, ADIPOR1, ADSS2, AFG3L2, AGFG1, AGPAT1, AIP, AK1, AKAP8, AKIRIN1, ALAS1, ANKS4B, AP1B1, AP1G1, AP2A1, AP3B1, APC, APCS, ARFGEF1, ARHGAP12, ARHGAP21, ARHGEF11, ARHGEF16, ARHGEF6, ARID1A, ARID4A, ARIH1, ARNT, ARPP19, ARVCF, ASCC3, ASCL1, ATF6, ATG4A, ATG4C, ATN1, ATP5MG, ATP6V0D1, ATP6V1B1, ATP6V1C1, ATP6V1E1, ATP7A, ATRN, ATXN2, ATXN7, AUTS2, AXIN1, BANF1, BATF, BCAP29, BCAR1, BCAR3, BCL11A, BCL6, BCL9, BCLAF1, BHLHE40, BHMT, BICD1, BICDL1, BNC1, BRD7, BRMS1, BTF3, BTG1, BTRC, BUB3, CA10, CAB39, CABP7, CAD, CALCA, CAMKK1, CAND1, CAP1, CAPS, CARD10, CASQ1, CBLL1, CCDC74A, CCNA1, CCNB1, CCNE1, CCNG1, CCNL1, CCT8, CD101, CDC37, CDC50A, CDK12, CDK19, CDKN2A, CDNF, CDS1, CEP85, CEPT1, CHAC1, CHAT, CHCHD10, CHD1, CHM, CHORDC1, CHST8, CHUK, CIAO3, CILP, CLTC, CNFN, COX4I1, COX6A1, COX6B1, COX7B, COXFA4, CPSF3, CPSF4, CPSF6, CREBBP, CSTF2, CTBP1, CTCF, CTNNB1, CTPS1, CTTN, CUL7, CUX1, CYB561D1, CYB5A, CYTIP, DACH1, DCLK1, DDC, DDHD2, DDI1, DDX21, DHFR, DHRS7B, DIS3, DLL1, DMRTA1, DMXL1, DNAJC15, DNAJC6, DPP7, DPPA2, DPY19L1, DRG1, DUOXA1, DYNC1I1, DYNLRB1, DYNLT1, DYRK1A, E2F7, EAF1, EEF1A1, EEF2, EFR3A, EGFL7, EHMT1, EID3, EIF4G1, ELL, EML5, EMX1, EPC1, EPCAM, ERG, ESR1, ESRP1, ETS1, ETV6, EZH1, F2R, FAHD2A, FAM120A, FAM133A, FAM162A, FAM167A, FAM50A, FAM76A, FAR1, FBP1, FGFR1OP2, FHIP2A, FKBP10, FKBP4, FLOT1, FLVCR1, FNDC3A, FNIP1, FOXC1, FOXE1, FOXL1, FOXR1, FRAT1, FSCN1, FUCA1, FUT1, G3BP1, GABPB1, GANAB, GAPDH, GARIN1B, GATAD2A, GDAP1, GDI1, GFI1, GFM1, GFPT1, GFRA1, GIGYF1, GLS, GMPPA, GNPDA1, GOLGA7, GOLT1A, GORASP1, GPAT3, GPN2, GPR37, GPR4, GPR45, GRIN3A, GRPEL1, GSDMA, GSTO1, GTF2H2, GTPBP1, GTPBP10, GUCA2A, HABP4, HAND1, HAO1, HCRTR1, HERPUD1, HES1, HEXIM1, HGF, HIC1, HMGCL, HMGCS1, HNF1A, HNRNPM, HNRNPR, HPRT1, HPSE, HRH3, HSBP1, HSD11B1, HSD11B2, HSD17B10, HUS1, HYCC1, IDH1, IFRD1, IKBKE, IL1R1, IL36A, ILF3, IMPA1, IMPDH1, INPP4A, INSM1, INTS6, IPO5, IPO7, IRF1, IRS1, ISL1, ISOC1, ITGA4, ITSN1, JAG1, JMY, JOSD1, KALRN, KAT2A, KAT6A, KAT7, KBTBD2, KCNK12, KCNK16, KCNT1, KDM2A, KIF18A, KIF21A, KIF27, KIF4A, KL, KLF10, KLF6, KLHDC8A, KMT2C, L3MBTL2, LARP1, LARP4, LDB1, LEFTY1, LIMK1, LIN28A, LONP1, LRRC10, LRRC32, LTB4R, LYPD2, MACROH2A1, MAGT1, MAP2K3, MAP3K2, MAPK4, MAPKBP1, MASP1, MAT1A, MBD2, MCTP1, MDM2, MECOM, MED12, MED13, MET, METAP1, METRN, MFN1, MGRN1, MIB1, MID1, MIEF1, MINDY1, MLLT1, MORC1, MSC, MTCH1, MTHFD1, MTHFD2, MTMR3, MTRF1, MYO18A, MYO9A, NAA10, NAA15, NABP1, NACC1, NAPA, NBEAL1, NCKAP1, NCOR1, NEK6, NFE2L1, NFKB1, NFS1, NIPAL2, NIPSNAP3A, NKAP, NME5, NMT1, NOP56, NPC1, NR2C1, NR5A1, NRBP1, NSFL1C, NT5C, NT5C3A, NUDT16, NUMB, NXT1, OAS2, OLFML1, ORM1, OSBP, OTUD6A, OXSR1, PALM, PAPSS1, PARD3, PCBD1, PCMTD1, PCYT1A, PDC, PDCL2, PDE3A, PDHA1, PDIK1L, PDS5A, PDXP, PEX11A, PEX5, PGK1, PGPEP1, PHB1, PHC2, PHETA1, PHLDA2, PHLPP1, PHOX2A, PICALM, PKLR, PLCG1, PLEK, PLEKHF1, PMPCB, PNPLA6, POC1A, POLR2B, POMZP3, PPM1H, PPP1R13B, PPP1R3D, PRELID3A, PREX1, PRKRA, PRPF40A, PRR9, PRRG1, PSEN1, PSMB6, PTCH1, PTK2, PTPN1, PTPN11, PTTG1, PUM1, QPCT, RAD21, RAD23A, RAD9A, RALGPS1, RANBP10, RASD1, RASL10A, RAVER1, RBBP4, RBM10, RBM15, RBM23, RBM24, RBPJ, RBPMS, RC3H1, REL, RHBDF1, RHBDL1, RHOBTB1, RHOT1, RHPN1, RIC8A, RIMKLA, RING1, RNF113A, RNF115, RNF19A, RNF20, ROCK1, RPA2, RPE, RPL10, RPL3, RPL7, RPLP1, RPP25, RPRD1A, RRAGA, RRAGC, RSPH10B, RSPH4A, RTKN, RUVBL1, SAMD10, SAMD4A, SAP30, SATB1, SBNO1, SCAF4, SCARF1, SCD, SCNN1A, SCO1, SDCBP, SEC23A, SEC24A, SEC61A1, SEMA5A, SENP1, SEPHS1, SETD1A, SGCA, SGPP1, SH3PXD2A, SHISAL2A, SIN3A, SIRT6, SKI, SLAIN1, SLC11A1, SLC20A1, SLC25A18, SLC25A28, SLC2A10, SLC2A6, SLC35F1, SLC39A10, SLC44A1, SMAD6, SMARCA1, SMARCA2, SMARCC1, SMC1A, SMYD2, SNAP23, SNRPA, SNRPB, SNRPD1, SNX17, SNX22, SOS1, SPHK1, SPTA1, SPTLC2, SPTSSA, SREBF1, SREK1, SS18, SSH1, ST3GAL1, STAM, STAMBP, STARD3, STIM1, STRIP1, STT3A, STX12, SUCLA2, SUV39H1, SYK, TAF1, TAF7, TBC1D15, TBP, TBX19, TBX2, TECR, TESK1, TFR2, THEM4, TIA1, TIMM17A, TIMM8A, TLN1, TMEM185A, TMEM39A, TMEM86A, TMEM9, TMT1A, TMX1, TNKS, TNPO1, TNS1, TOMM20, TOMM40, TOP1, TOP2A, TP63, TPTE, TRA2A, TRAPPC3, TRIM24, TRIM67, TSLIG3A, TTC7A, TTLL1, TWF1, TWIST1, TXN, TXNL4A, UAP1, UBAP2, UCHL1, UNC45A, USP13, USP32, USP35, UTP14A, VARS1, VGLL2, VPS13A, VPS37B, VRK1, WAS, WDFY3, WDR5, WEE1, WSB1, WWTR1, XYLT1, YIPF5, YY1, ZBED8L, ZBTB18, ZC3H4, ZC3H7A, ZDHHC13, ZDHHC5, ZEB1, ZFHX3, ZFR, ZMIZ1, ZNF362, ZNF366, ZNF423, ZNF592, ZNF608, ZYG11A

Column: 13059_2020_2173_MOESM2_ESM.xls-Broad-Gene_B
Caption: one member of a paralog pair resulted in increased dependency on the other (Fig. **2**)  Additional file 2: Table S1. Table of computational scores for predicted paralog pairs. (XLS 122 kb)
Genes (627): AARS2, ABCB7, ABHD12B, ABL2, ACACB, ACADVL, ACOT12, ACOX2, ADAMTS7, ADAP2, ADCK5, ADGRA3, ADIPOR2, ADSS1, AGFG2, AGPAT2, AIPL1, AKAP8L, AKIRIN2, ALAS2, AP1G2, AP2A2, AP2B1, AP3B2, APC2, ARFGEF2, ARHGAP23, ARHGAP27, ARHGEF12, ARHGEF26, ARHGEF7, ARID1B, ARID4B, ARIH2, ARNT2, ASCL2, ATF6B, ATG4B, ATG4D, ATP5MGL, ATP6V0D2, ATP6V1B2, ATP6V1C2, ATP6V1E2, ATP7B, ATRNL1, ATXN2L, ATXN7L1, AXIN2, BANF2, BATF3, BCAP31, BCHE, BCL11B, BCL6B, BCL9L, BCR, BHLHE41, BHMT2, BICD2, BICDL2, BMP2K, BNC2, BRD9, BRMS1L, BTF3L4, BTG2, CA11, CAB39L, CALCB, CALN1, CAMKK2, CAND2, CAP2, CAPSL, CARD11, CASQ2, CBLL2, CCDC74B, CCNA2, CCNB2, CCNE2, CCNG2, CCNL2, CCT8L2, CDC37L1, CDC50B, CDK13, CDK8, CDKN2B, CDS2, CEP85L, CHAC2, CHCHD2, CHD2, CHML, CHPT1, CHST9, CILP2, CLTCL1, CMPK1, COX4I2, COX6A2, COX6B2, COX7B2, COXFA4L2, CPS1, CPSF4L, CPSF7, CRAT, CRP, CSTF2T, CTBP2, CTCFL, CTNND1, CTPS2, CUL9, CUX2, CYB561D2, CYB5B, DACH2, DBI, DCLK2, DDI2, DDX50, DHFR2, DHRS7C, DIS3L, DLL4, DMRTA2, DMXL2, DNAJC19, DPPA4, DPY19L2, DRG2, DUOXA2, DYNC1I2, DYNLRB2, DYNLT3, DYRK1B, E2F8, EAF2, EEF1A2, EFR3B, EFTUD2, EGFL8, EHMT2, EIF4G3, ELL2, EML6, EMX2, ENSA, EP300, EPC2, ESR2, ESRP2, ETS2, ETV7, EZH2, F2RL1, FAHD2B, FAM120C, FAM133B, FAM162B, FAM167B, FAM50B, FAM76B, FAR2, FBP2, FBRSL1, FBXW11, FHIP2B, FKBP5, FKBP9, FLI1, FLOT2, FLVCR2, FNDC3B, FNIP2, FOXC2, FOXE3, FOXR2, FOXS1, FRAT2, FSCN2, FUCA2, FUT2, G3BP2, GABPB2, GAK, GANC, GAPDHS, GARIN1A, GATAD2B, GDAP1L1, GDI2, GFI1B, GFM2, GFPT2, GFRA2, GIGYF2, GLS2, GMPPB, GNPDA2, GOLGA7B, GOLT1B, GORASP2, GPAT4, GPN3, GPR37L1, GPR63, GPR65, GRIN3B, GRPEL2, GSDMD, GSTO2, GTF2H2C, GTPBP2, GUCA2B, HAND2, HAO2, HCLS1, HCRTR2, HDC, HERPUD2, HES4, HEXIM2, HIC2, HMGCLL1, HMGCS2, HNF1B, HPSE2, HRH4, HSBP1L1, HSD11B1L, HSD17B2, HSD17B8, HUS1B, HYCC2, IDH2, IFRD2, IGSF3, IKBKB, IL36G, IL36R, IMPA2, IMPDH2, INPP4B, INSM2, INTS11, INTS6L, IPO8, IREB2, IRF2, IRS2, ISL2, ISOC2, ITGA9, ITGB1BP2, ITSN2, JAG2, JOSD2, JUP, KAT2B, KAT6B, KAT8, KBTBD8, KCNK13, KCNK17, KCNT2, KDM2B, KIF18B, KIF21B, KIF4B, KIF7, KLB, KLF11, KLF7, KLHDC8B, KMT2D, LARP1B, LARP4B, LDB2, LEFTY2, LIMK2, LIN28B, LONP2, LRRC10B, LTB4R2, MACROH2A2, MANF, MAP2K6, MAP3K3, MAPK6, MASP2, MAT2A, MBD3, MBTD1, MCTP2, MDM4, MED12L, MED13L, METAP1D, METRNL, MFN2, MIB2, MID2, MIEF2, MINDY2, MLLT3, MORC2, MST1, MST1R, MTCH2, MTG2, MTHFD1L, MTHFD2L, MTMR4, MTRF1L, MYEF2, MYO18B, MYO9B, NAA11, NAA16, NABP2, NACC2, NAPB, NARF, NBEAL2, NCKAP1L, NCOR2, NEDD9, NEK7, NFE2L3, NFKB2, NIPAL3, NIPSNAP3B, NKAPL, NME6, NMT2, NOP58, NPC1L1, NR2C2, NR5A2, NRBP2, NRROS, NSMCE4A, NT5C3B, NT5M, NUDT16L1, NUMBL, NXT2, OAS3, OLFML3, ORM2, OSBP2, OTUD6B, PALM2AKAP2, PAPSS2, PARD3B, PCBD2, PCMTD2, PCYT1B, PDCL, PDCL3, PDE3B, PDHA2, PDS5B, PEX11B, PEX5L, PGK2, PGP, PGPEP1L, PHB2, PHC3, PHETA2, PHLDA3, PHLPP2, PHOX2B, PKM, PLAC8, PLCG2, PLEK2, PLEKHF2, PNPLA7, POC1B, POLR3B, PPM1J, PPP1R3E, PRCP, PRDM16, PRELID3B, PREX2, PRPF40B, PRRG3, PRTFDC1, PSEN2, PSMB9, PTCH2, PTK2B, PTPN2, PTPN6, PTTG2, PUM2, QPCTL, RAD21L1, RAD23B, RAD9B, RAE1, RALGPS2, RANBP6, RANBP9, RASD2, RASL10B, RAVER2, RBBP7, RBM15B, RBM38, RBM39, RBM5, RBPJL, RBPMS2, RC3H2, RELA, RERE, RHBDF2, RHBDL3, RHOBTB2, RHOT2, RHPN2, RIC8B, RIMKLB, RNF113B, RNF126, RNF157, RNF19B, RNF2, RNF40, ROCK2, RPA4, RPEL1, RPL10L, RPL3L, RPL7L1, RPLP2, RPP25L, RPRD1B, RRAGB, RRAGD, RSPH10B2, RSPH6A, RTKN2, RUVBL2, SAMD12, SAMD4B, SAP30L, SATB2, SBNO2, SCAF8, SCARF2, SCD5, SCLY, SCNN1D, SCO2, SDCBP2, SEC23B, SEC23IP, SEC24B, SEC61A2, SEMA5B, SENP2, SEPHS2, SERBP1, SETD1B, SGCE, SGPP2, SH2D3C, SH3PXD2B, SHISAL2B, SIKE1, SIN3B, SIRT7, SKIL, SLAIN2, SLC11A2, SLC20A2, SLC25A22, SLC25A37, SLC2A12, SLC2A8, SLC35F2, SLC39A6, SLC44A3, SLURP1, SMAD7, SMARCA4, SMARCA5, SMARCC2, SMC1B, SMYD3, SNAP25, SNAP91, SNRNP200, SNRPB2, SNRPD3, SNRPN, SNX24, SNX31, SOS2, SPG7, SPHK2, SPRR2G, SPTAN1, SPTLC3, SPTSSB, SREBF2, SRSF11, SS18L1, SSH2, ST3GAL2, STAM2, STAMBPL1, STARD3NL, STIM2, STK35, STK39, STRBP, STRIP2, STT3B, STX7, SUCLG2, SUV39H2, SYNCRIP, TACSTD2, TAF1L, TAF7L, TAMALIN, TARBP2, TBC1D17, TBK1, TBPL2, TBX3, TBXT, TCF21, TECRL, TESK2, TFRC, THEM5, THRAP3, TIAL1, TIMM17B, TIMM8B, TLN2, TMEM185B, TMEM39B, TMEM86B, TMEM9B, TMT1B, TMX4, TNKS2, TNPO2, TNS3, TOMM20L, TOMM40L, TOP1MT, TOP2B, TP53BP2, TP73, TPTE2, TRA2B, TRAPPC3L, TRIM33, TRIM9, TRIO, TSLIG3B, TTC7B, TTLL9, TUSC3, TWF2, TWIST2, TXNDC8, TXNL4B, UAP1L1, UBAP2L, UBXN2B, UCHL3, UNC45B, UQCRC1, USH1G, USP38, USP5, USP6, UTP14C, VARS2, VGLL3, VPS13C, VPS37C, VRK2, WASL, WDFY4, WDR5B, WDR62, WEE2, WHAMM, WSB2, XYLT2, YAP1, YIPF7, YY2, ZAP70, ZBED11, ZBTB42, ZC3H6, ZC3H7B, ZDHHC17, ZDHHC8, ZEB2, ZFHX4, ZFR2, ZMIZ2, ZNF384, ZNF521, ZNF609, ZNF687, ZNF710, ZP3, ZYG11B

Column: 13059_2020_2173_MOESM2_ESM.xls-Sanger-Gene_A
Caption: one member of a paralog pair resulted in increased dependency on the other (Fig. **2**)  Additional file 2: Table S1. Table of computational scores for predicted paralog pairs. (XLS 122 kb)
Genes (295): ACACA, ACAD9, ACOX1, ACVR2A, AFG3L2, AGPAT1, AKAP3, ALAS1, ALG10, ANKRA2, AP1B1, AP3B1, AP3M1, APC, APCS, APH1A, ARFGEF1, ARID1A, ARIH1, ARNT, ASB3, ASCC3, ASCL1, ATAD2, ATF6, ATG4C, ATP5MG, ATP6V0D1, ATP6V1C1, ATP6V1E1, ATP7A, ATRN, BANF1, BCAR1, BCAR3, BCL6, BCLAF1, BUB3, BZW1, CAB39, CAD, CAND1, CAP1, CBLL1, CCDC90B, CCNB1, CCNE1, CCNG1, CCT8, CCZ1, CD2AP, CD3D, CDC50A, CDK12, CEP85, CEPT1, CHCHD3, CHD1, CHM, CHORDC1, CHST8, CIAO3, CLTC, CNBP, CNFN, CNOT7, COX4I1, COX6A1, COX6B1, COX7B, COXFA4, CPSF4, CPSF6, CREBBP, CSTF2, CTBP1, CTCF, CTNNB1, CTPS1, CTTN, DDX21, DEFB4A, DEPDC1, DHFR, DIPK1A, DIS3, DMXL1, DYNLRB1, DYRK1A, EAF1, EEF1A1, EFR3A, EIF1AX, EIF4E, EIF4G1, ELL, EML5, EOLA1, EPCAM, ESR1, ESRP1, ETNK1, EXOC6, F2R, FAM167A, FAM168A, FAM50A, FBXO25, FER, FLVCR1, FNIP1, FOXP2, FRS2, GAPDH, GAREM1, GFPT1, GLS, GPHRA, GTF2H2, GUCA2A, GZMA, HIP1, HMGCS1, HNF1A, HNRNPM, HSBP1, HSD17B10, HSPE1-MOB4, HUS1, IDI1, IFRD1, IL1R1, ILF3, INPP5B, INTS6, IPO7, IQCJ-SCHIP1, ISL1, JAG1, KAT2A, KAT6A, KBTBD2, KDM2A, KIF18A, KIF4A, KLF10, KLHDC8A, LARP1, LARP4, LDB1, LINGO1, LMBR1, LONP1, LSM14A, LYSMD1, MAOA, MAP2K3, MBOAT1, MECOM, MED12, MET, MFAP3, MFN1, MIB1, MORC3, MORF4L1, MTHFD1, MTRF1, NAA10, NAA15, NAPA, NCK1, NCKAP1, NCOR1, NFE2L1, NKAP, NMT1, NOP56, NRBP1, NRP1, NT5DC2, NUMB, OLFML1, OSBP, OSBPL1A, OTUB1, OXSR1, P4HA1, PAPPA, PARD3, PARP6, PCBD1, PCMTD1, PCP4, PCYT1A, PDE7A, PDGFC, PDHA1, PDS5A, PGK1, PHF20, PHOX2A, PICALM, PLEKHA3, PLEKHG4, PMPCB, POC1A, POLR2B, PREX1, PRKAA1, PRPF40A, PSMB6, PTK2, PTPN11, PTTG1, RAD21, RAD9A, RALGPS1, RBL1, RBM10, RBPJ, REPS1, RHBDF1, RHOT1, RING1, RLIM, RNF113A, RNF19A, RNF20, RPA2, RPL10, RPL3, RRAGA, RRAGC, SATB1, SBNO1, SCAF4, SCARF1, SCD, SEC23A, SEC31A, SEC61A1, SEL1L, SERP1, SETD1A, SH3GLB1, SIN3A, SLC20A1, SLK, SMAD6, SMARCA2, SMC1A, SNAP23, SNRPB, SNX1, SOS1, SPTLC2, STAMBP, STRIP1, SUCLA2, SYK, TAB2, TAF1, TAF7, TBP, TBX1, TIMM17A, TINAG, TLN1, TNPO1, TOMM20, TOMM40, TOP1, TOP2A, TP63, TPTE, TRAPPC3, TTC7A, TXN, TXNL4A, UAP1, UBE2Q1, USP12, USP32, USP9X, UTP14A, VARS1, VRK1, WDR5, WEE1, WWTR1, XCL1, YIPF5, YY1, ZNF212

Column: 13059_2020_2173_MOESM2_ESM.xls-Sanger-Gene_B
Caption: one member of a paralog pair resulted in increased dependency on the other (Fig. **2**)  Additional file 2: Table S1. Table of computational scores for predicted paralog pairs. (XLS 122 kb)
Genes (295): ACACB, ACADVL, ACOX2, ACVR2B, AGPAT2, AKAP4, ALAS2, ALG10B, AP2B1, AP3B2, AP3M2, APC2, APH1B, ARFGEF2, ARID1B, ARIH2, ARNT2, ASCL2, ATAD2B, ATF6B, ATG4D, ATP5MGL, ATP6V0D2, ATP6V1C2, ATP6V1E2, ATP7B, ATRNL1, BANF2, BCL6B, BZW2, CAB39L, CAND2, CAP2, CBLL2, CCNB2, CCNE2, CCNG2, CCT8L2, CCZ1B, CD3G, CDC50B, CDK13, CEP85L, CHCHD6, CHD2, CHML, CHPT1, CHST9, CLTCL1, CNOT8, COX4I2, COX6A2, COX6B2, COX7B2, COXFA4L2, CPS1, CPSF4L, CPSF7, CRP, CSTF2T, CTBP2, CTCFL, CTPS2, DDX50, DEFB4B, DEPDC1B, DHFR2, DIPK1B, DIS3L, DMXL2, DYNLRB2, DYRK1B, EAF2, EEF1A2, EFR3B, EIF1AY, EIF4E1B, EIF4G3, ELL2, EML6, EOLA2, EP300, ESR2, ESRP2, ETNK2, EXOC6B, F2RL1, FAM167B, FAM168B, FAM50B, FBXO32, FES, FLVCR2, FNIP2, FOXP4, FRS3, GAPDHS, GAREM2, GFPT2, GLS2, GPHRB, GPR75-ASB3, GTF2H2C, GUCA2B, GZMK, HCLS1, HIP1R, HMGCS2, HNF1B, HSBP1L1, HSD17B8, HUS1B, IDI2, IFRD2, IL36R, INTS6L, IPO8, ISL2, ITGB1BP2, JAG2, JUP, KAT2B, KAT6B, KBTBD8, KDM2B, KIF18B, KIF4B, KLF11, KLHDC8B, LARP1B, LARP4B, LDB2, LINGO2, LMBR1L, LONP2, LSM14B, LYSMD2, MAOB, MAP2K6, MBOAT2, MCUR1, MED12L, MFAP3L, MFN2, MIB2, MOB4, MORC4, MORF4L2, MST1R, MTHFD1L, MTRF1L, MYEF2, NAA11, NAA16, NAPB, NARF, NCK2, NCKAP1L, NCOR2, NEDD9, NFE2L3, NKAPL, NMT2, NOP58, NRBP2, NRP2, NT5DC3, NUMBL, OCRL, OLFML3, OSBP2, OSBPL2, OTUB2, P4HA2, PAPPA2, PARD3B, PARP8, PCBD2, PCMTD2, PCP4L1, PCYT1B, PDE7B, PDGFD, PDHA2, PDS5B, PGK2, PHF20L1, PHOX2B, PLAC8, PLEKHA8, PLEKHG4B, POC1B, POLR3B, PRDM16, PREX2, PRKAA2, PRPF40B, PSMB9, PTK2B, PTPN6, PTTG2, RAD21L1, RAD9B, RAE1, RALGPS2, RBL2, RBM5, RBPJL, REPS2, RFXANK, RHBDF2, RHOT2, RNF113B, RNF19B, RNF2, RNF40, RNF6, RPA4, RPL10L, RPL3L, RRAGB, RRAGD, SATB2, SBNO2, SCAF8, SCARF2, SCD5, SCHIP1, SEC23B, SEC31B, SEC61A2, SEL1L2, SERP2, SETD1B, SH2D3C, SH3GLB2, SH3KBP1, SIN3B, SLC20A2, SMAD7, SMARCA4, SMC1B, SNAP25, SNAP91, SNRNP200, SNRPN, SNX2, SOS2, SPG7, SPTLC3, STAMBPL1, STK10, STK39, STRBP, STRIP2, SUCLG2, TAB3, TACSTD2, TAF1L, TAF7L, TBPL2, TBX10, THRAP3, TIMM17B, TINAGL1, TLN2, TNPO2, TOMM20L, TOMM40L, TOP1MT, TOP2B, TP73, TPTE2, TRAPPC3L, TTC7B, TXNDC8, TXNL4B, UAP1L1, UBE2Q2, UQCRC1, USP46, USP6, USP9Y, UTP14C, VARS2, VRK2, WDR5B, WEE2, XCL2, YAP1, YIPF7, YY2, ZAP70, ZCCHC13, ZNF783
